Paper: PMC13628947
Gene lists read by software from the paper's tables and supplementary files (Rummagene). Names were converted to human gene symbols, whatever the organism studied; row order is not kept.

Column: 12915_2026_2681_MOESM2_ESM.xlsx-Data_S1C-Data_S1C_SLE_DEGs
Genes (1109): RILP, ABHD4, TYMP, MT1A, GBA1, NOP10, ACP6, IFIH1, ZFAND3, CD2BP2, QSOX1, TLR5, PDLIM7, APAF1, CHUK, TP53INP1, NCAPG, MSL3, SOCS1, RILPL2, BATF, BOLA1, ZC3H12A, TRIM69, FRAT1, PHF12, SLC44A1, SAMSN1, STYXL1, CCR1, SAT1, KBTBD2, ATP6V0E1, H1-0, WIPF1, CCPG1, PLXDC2, SLC36A1, RAC1, H4C8, MSL1, RUBCN, DHRS9, LRWD1, TRANK1, CPEB3, HELLS, OTOF, FOXN2, PREX1, CFLAR, ANXA5, ATP8B4, ELL2, LSMEM1, SP1, IFI16, HLX, SLC66A2, GCLM, ATG9A, ACTA2, PARP8, MUC1, ERMAP, GYPE, FAM209B, ITGAM, CLDN15, PIP4K2C, ALPK1, POLE2, COP1, ELL, LGALS3BP, PRDX5, DENND5A, CDCA7, CEBPD, DDX60, DHRS7B, QPCT, BMX, RUMY3, TRIM25, CD58, GPR141, VPS39, ULK1, ANG, SERPINB1, CORO2A, SH3BP5L, CACNA1E, TRAFD1, NQO2, MBOAT7, DNAJA1, PHC2, CAPZA2, SRPK1, MACIR, KPNA2, PYGL, CKLF-CMTM1, GCH1, IL1B, PRRX1, CENPE, MPO, MMADHC, SLC16A3, SERPING1, TRIM26, PLK4, RERE, BIRC2, RAB31, G6PD, ZDHHC19, DENND1C, TROAP, ATG12, BRI3, VPS9D1, DYSF, AFDN, GRK6, STXBP2, NRBF2, TOP2A, BNIP2, MTF1, EIF4G3, EIF4E3, OSBPL2, DCTN2, ANKRD13A, TGIF2-RAB5IF, MPZL2, NUB1, SCN9A, DDAH2, NSMAF, IFI44L, CA4, HECW2, RGL4, PI4K2B, SV2A, GATAD2A, CCNB2, CASC3, STK24, RAC2, PSMB3, H4C1, MARK3, ST3GAL6, CST7, SLC22A4, PRDM8, MASTL, ZNF787, CMPK2, PSMA4, SLC3A2, OPRL1, WAS, ATP6V1B2, MYL6, ACOT9, UGCG, PARP10, VNN1, TP53I11, STX3, APOL2, IL18R1, FOLR3, FRAT2, TLR8, CD300A, RDH5, DEFA4, ELF4, C1orf226, HMGB2, MSRB3, ZFP36, ECT2, TMOD3, SPI1, MYBPC3, SLC9A1, SAMD9L, CENPW, RIPK1, ACSL3, SIGLEC1, TOM1, PRKCD, UBXN2B, NSUN3, IRF1, GADD45A, APOBEC3H, C1GALT1, NDUFB3, CCNF, DEDD, SPG11, C10orf105, HLA-F, IGF2R, LY96, H4C4, GALM, MAP4K4, DHFR, MIDN, DEGS1, GLRX, MNDA, MMP8, DTL, CLEC4D, MX1, SHOC2, MTMR10, C7orf25, ARK2N, MICU1, MKLN1, SELP, NMI, NTNG2, OSM, FOXO4, SHKBP1, ICA1, NEK2, LXN, NFKBIB, NDEL1, CARD16, SBF2, FBXL20, CDKN3, MICB, RPH3A, N4BP2L2, TOR1B, BTN3A1, DYNLT1, ZNF319, ARHGAP25, CCNE2, UBA7, CANT1, IRF5, ZBP1, RGS14, UBTD1, BAZ1A, CDK14, CRISPLD2, FOXC1, MBD6, GNAI3, RAB24, HLA-A, NAGK, GSN, DESI1, TUFT1, ECE1, CCRL2, RETN, FURIN, SQSTM1, GINS2, CHD7, ITPRIP, LYRM1, JAK2, XK, SUCNR1, CAMK1G, RTF2, BAZ2B, SORT1, PPP1R3B, FAH, SMCHD1, H2AC6, POLB, RNASEL, OAS2, SULT1B1, PFKFB3, PARP12, ILK, IFIT3, TRIB1, PAK1, JMJD6, TNFAIP3, GSTO1, RIPK3, MAN2A2, VASP, NABP1, SEMA4A, UBE2L6, SEMA4B, ATP6V0B, FBLN1, MAP1LC3A, MICAL1, CAP1, CLIC1, ZNF200, NCSTN, CLEC5A, NLRC5, SPC24, LAMTOR5, RNF149, H2AC19, XAF1, VAMP5, ATP9A, SLC7A5, JTB, EFHD2, DDX60L, REC8, NME8, PLPP3, TNFSF13B, MOGAT3, IFIT2, ANKFY1, CTSG, TRIP13, SHISA5, ATOSB, CYBC1, ADCY4, OLR1, MXD3, ISG15, DDIT3, ASAP1, ABLIM3, PADI4, RAB5C, LAMP3, TMEM217, MT1G, APOBR, EVI2B, DIP2B, DEFA3, AHSP, NEU1, IP6K1, CTRL, LAMTOR4, DNAJC5, ACOX1, LITAF, NCF4, TENT5C, GRB10, CITED4, CEACAM1, MVP, ARG1, SETX, MYL6B, AKIRIN2, ZBTB34, USP18, F2RL1, CENPM, CCDC146, KIF1B, BLTP3B, MMP9, OAS1, IL10RB, SELL, ADGRG3, DEFA1, SPATS2L, FAR2, MYMK, SLC51A, ELF1, POTEJ, GGT1, RAB8A, SP100, RAF1, RUNDC3A, CD53, F12, TRIM21, NCOA1, SHFL, AGPAT2, OASL, H4C5, FHL2, TPST2, LTB4R, MVB12B, BTN2A1, GPR84, PTPN12, FMNL1, PLEKHM1, ADAM8, ABHD16A, IFI27L1, PARP14, IFITM3, ANKRD22, CHSY1, PLD1, RUMY4, DUSP1, B9D2, FGR, HS1BP3, TAS2R20, AZU1, TRIM38, H3C4, RSAD2, KIAA0040, OLFM4, SLU7, RNASE1, TFE3, KDM6B, IFIT1, NUSAP1, FLOT2, ATG3, EMC9, ZMAT5, AZI2, TRMT5, AIM2, GAB2, PLAU, ADAM17, CDKN2D, DISC1, HTATIP2, NET1, IFNG, RAP1GAP, AVL9, TFF3, EZH2, RTP4, SLC22A15, FPR1, AQP9, ASPRV1, RAB5IF, RBCK1, C11orf68, ATP6V1E1, GLMP, YWHAH, TECPR2, PTTG1, YIPF3, NADK, COX6A1, PELO, SYTL3, H1-2, KCNJ2, SLC26A8, TCIRG1, UBAC1, USP3, DENND1B, PHF21A, ATOX1, MTHFD2, ERLIN1, SERTAD1, PCNX1, LAMP2, MOV10, GNG5, TCEAL9, TNFAIP6, H4C15, RFXANK, F5, IFI35, POC1A, TGFB1, EXOC6, PLOD2, HCAR2, SIGLEC5, IFI27, TGM2, CREBBP, PLSCR1, NFKBIA, ADAR, RNF166, C1GALT1C1, VNN2, KIAA2013, MTMR3, H2BC18, BUD31, CEP55, TRIM22, PGD, SLC2A5, FNDC3B, RNASE3, NIN, KIAA0319L, NCF1, TIMM10, AURKAIP1, EPSTI1, HERC5, TMEM140, ATXN3, TRIM6, FCGR1A, TMCC2, RHOG, PTPRN2, EDEM2, CMTR1, LRRN1, COX8A, BCL3, HBD, EGR1, CMC2, P2RX1, SPTLC2, UBALD2, PPP2R5A, CHIC2, ASH2L, BRCA1, NCF2, BCL6, SMARCD3, BST2, PSMB9, MEFV, CDS2, ARL5B, AGTRAP, ST8SIA4, ABCB9, CD63, IFI44, ZNFX1, SIGLEC15, ATF3, NDST1, MAD2L1BP, SLPI, MT1X, NOD2, TRMT1L, MAP1LC3B2, NPDC1, NINJ1, PLIN3, FERMT3, TXNL4B, H4C14, PRC1, TFPI, TXNDC17, BAK1, ZNF438, KIF15, RFFL, MAPK14, UBE2T, DEDD2, GIMAP4, RNASE2, PRR13, RAB3IP, ABCA1, TMEM123, LRRFIP2, DNAJC13, IGF2BP3, ARAP1, BTNL8, MAP3K5, ZDHHC18, MMP25, RAB13, ALB, NBEAL2, MCTP1, POLQ, OAS3, ATP6V0D1, MSI2, CAPG, WSB1, IRF7, EVA1B, SAMD9, STX10, CHST15, LYN, MTARC1, BAMBI, DRAM1, CDCA5, USB1, KDM3B, VPS8, AP5B1, MS4A3, PTEN, CMIP, CLEC1B, RALY, CD70, MTX1, MT1E, ARHGAP30, PRMT5, C1RL, DEFA1B, PPP1R3D, H2BC11, SEPTIN4, IL17RA, RAB8B, MRPL28, FIS1, BUB1, HBQ1, SLC40A1, OR4K15, CAV1, GBP2, CCM2, APBB1IP, HLA-E, CSRNP1, RNF213, CXCR1, SP140, MSRB1, PLP2, NEXN, ABCA13, SLC25A44, PADI2, DAB2, SOCS3, TAP2, PLCG2, PCMT1, LCN2, GYG1, PRG2, PCGF5, CNIH4, STAT1, OSCAR, TK1, ESAM, SLCO3A1, GRAMD1B, H2AC20, CCDC88B, PRKD2, NRDC, ELANE, CEACAM3, TANC2, TDRD7, MARK2, MOB3C, PRPF40A, CASP1, GSK3B, CTSA, PLEK, TNFRSF4, OIP5, PROK2, DRAP1, ANPEP, IQSEC1, TDRD9, SENP2, S100A6, RHBDF2, NUDT18, WDFY1, TLE4, BST1, IRF9, SPPL2A, COXFA4L3, TMT1B, SH3RF3, IRAG1, LAP3, PSME1, COL17A1, TPX2, RTN3, CEACAM8, CD177, RIT1, NLRP12, EHD4, ANXA3, RAP2C, CARS1, TMEM71, MRPL44, CARD19, SPTA1, MANSC1, TREML2, IFIT5, KCNJ15, LASP1, SLC9A8, RNF19B, CDC45, MCTP2, GTF2B, RAD51AP1, CPD, GAPDH, PSME2, CYP4F3, MAFG, NUMB, UBR2, ACTN1, TBK1, BLOC1S2, GNG8, STEAP4, ARHGEF11, TMEM88, TAF10, SCO2, DBN1, CEACAM6, HMBS, HROB, MKNK1, TBPL1, MED8, SLA, TAP1, MGAT1, MX2, NT5C2, LHFPL2, PKHD1L1, ATG7, ST6GALNAC2, H2AJ, MAPK3, RBMS1, ZBTB32, TRIOBP, H2BC21, PIM1, FLOT1, POTEE, MYL12B, PLBD1, KMT5A, CKLF, GNS, PHACTR2, ZFYVE26, GDPD3, DHX58, CCNE1, RAB27A, PHTF1, IKBKG, SZRD1, BEST1, ATP6V1D, ACSL1, PSTPIP1, TENT5A, MOSPD2, JUP, PATL1, ABI2, POTEF, POMP, DUSP3, SOD2, MAGEA6, ZDHHC12, RRAGC, NT5C3A, SEMA4D, KALRN, SDF2, SMS, SVIL, PATL2, IRAK2, GABARAPL1, RRAGD, ZNF350, CASZ1, ASPM, DGCR2, ITPK1, ROPN1L, ARPC4, PANK2, CHMP5, MCM4, SH2B2, LY6E, MFAP3L, ATXN7, CSGALNACT2, PTMS, STARD10, TPM3, KLHDC8B, GBP1, STX11, CCNA2, IFNAR1, CSTB, IL1RN, MARCKS, CDA, ATP6V0A1, OPLAH, IFRD1, UPF2, DNTTIP1, FHIP2A, MB, CDT1, AMIGO3, CYBA, UBQLNL, S100A4, SPCS3, LY6H, UBAP1, PSTPIP2, UBE2C, NAPA, KPNB1, H2AC17, NUP214, TACC3, TMEM91, H3-3A, OGFR, UPB1, TLR2, DENND1A, COX5B, MELK, PARP11, CR1, BATF2, NBN, TMEM60, HPCAL1, CHMP4B, MYD88, EIF2AK2, MIA3, ZNF684, DUSP18, KIF20A, SIRPB1, MSRB2, FFAR2, NCOA7, KIF14, ME2, HIP1, SERTAD3, CKS2, PFKFB4, LILRA2, DHRS13, BLOC1S1, TUBG1, PARP9, DLGAP5, CHMP2A, LTF, TXN, TMCC3, RAB7A, TBC1D22B, LRG1, HELZ2, RHOT1, FADD, ADM, SLC37A3, PPP4R1, MAZ, SLCO4C1, TOR1A, RBM47, SP110, ATG16L2, ENTPD1, PELI2, MT1F, ETV7, HERC6, SQOR, C5AR1, TUBB4B, FPR2, NFE2, CAMP, LIN7A, XPO6, CCDC28A, REPS2, SIGLEC14, RNF31, RGPD5, WDR13, H2BC5, NDC80, UBE2J1, STAT3, KRTAP19-6, ISG20, STOM, FABP5, BIRC5, FBXL13, CASP4, PRTN3, TAMALIN, FBXL5, MCMBP, IFNGR2, XRN1, PXK, IFITM1, WAC, TIMP2, HMMR, CD38, PML, RUFY1, KRT23, OSTF1, STRADA, HES4, DEPDC1B, KLF6, RGS1, ETV6, CIMAP1B, MCL1, UBN1, TNFSF10, TSLIG2, TPP1, SFT2D1, DHX34, GNB2, IL18RAP, ARID3A, RAB32, TSEN34, APOL6, YIPF1, CTSD, MCM2, UPP1, TRPM2, WIF1, PYCARD, DOCK5, S100A12, YY1AP1, COL18A1, H3C7, ACRBP, PGLYRP1, BTN2A2, ABHD2, MAPKAPK2, STK17B, CLDN9, MZB1, IFITM2, S100A11, GLIPR2, IFI6, PLAUR, CLEC4E, FAM8A1, FBXO6, PHF11, ZMAT2, SLC71A2, BPI, PTP4A3, EHD1, TRPM6, TRPC4AP, GRN, PEAR1, CYSTM1, AKAP19, RIPOR2, PIM2, SDC1, UBE2S, CDK1, CAMKK2, PSMA6, OSBPL9, PTCRA, EMP1, NFIL3, SBNO2, PSMB8, LILRA5, LGALSL, GBP4, HP, H2BC12, PLEKHO2, CCL2, MFN2, LIMK2, MLKL, TMEM62, GADD45B, DENND3, FAS, AURKA, LAG3, SLC38A5, PGM5, CENPN, NR6A1, TYMS, PDCD10, PARP4, MXD1, IER2, ALOX5AP, PPP1R18, HNRNPLL, UQCRB, LCP1, OR2B2, PTPRE, RIGI, TIMP1, HK3, SH3GLB1, CMTM6, HSH2D, ANKRD33, RTN2, GOLGA8S, RNF24, CDC20, HSPA6, B4GALT5, TRAPPC5, RALB

Column: 12915_2026_2681_MOESM2_ESM.xlsx-Data_S3-Data_S3_NetSLE_biomarkers-enriched_pathways; 12915_2026_2681_MOESM2_ESM.xlsx-Data_S11A-Data_S11A_Active_subtype_1_AS1_specific_genes-enriched_pathways; 12915_2026_2681_MOESM2_ESM.xlsx-Data_S11B-Data_S11B_Active_subtype_2_AS2_specific_genes-enriched_pathways
Genes (6): C2, C7, C6, C3, C4A, C5

Column: 12915_2026_2681_MOESM2_ESM.xlsx-Data_S4-Data_S4_SLE-associated_gene_sets
Genes (2023): IMPACT, BCR, CCL4L1, NLRC4, NCR1, CABIN1, DDT, XRCC1, HSPE1, DUOX2, MCM2, AKR1C4, CD163, NADK, CD86, SLAMF7, POU4F1, HLA-DQB2, ELANE, DTX3L, SHANK2, MTPAP, CXCR4, VDR, ARRDC3, KIAA1549L, REN, ATF3, ITGA6, ERVW-1, CXCL12, CCR4, TRAP1, PFDN5, ATM, SCAMP1, S1PR1, THBS1, RPL30, IKBKG, NKD1, HNRNPA1, UVRAG, IL1RAP, IRAK1, ABCF1, MFHAS1, H2AC6, POLDIP2, BLK, UBASH3A, LAMC2, ADM, SLC2A4, PSMD9, DHX9, HCRT, OASL, LGALS3BP, ATRIP, F2R, IL23A, EBI3, EPHX2, CASP4, ACTN2, CYP3A5, GBP4, C1orf141, CSF1, IL7, SLAMF1, WDFY4, ERV3-1, TNXB, ARID3A, HPGDS, SLC1A7, GRIN2B, PSMB8, NOS2, CYLC2, HCFC1, OAS3, GBP3, FCGRT, PON2, BDNF, CD80, SH2D1A, RPS28, RPS8, ELK1, KRT1, GSTK1, CYP2E1, ADAR, CDA, KRIT1, ADAM15, PNPT1, MAP2K3, RHOG, LCP2, IL7R, ABCC1, MPRIP, TLR9, ENTPD1, IFNLR1, GRB2, CCR5, ASAP2, NFE2L2, C1R, GLO1, LTB, TNIP1, BECN1, HMGB1, LYZ, IL12RB2, AQP4, THEMIS2, MMP2, RPL32, NUCLEOLIN, IL1RN, HLA-DPB1, PTTG1IP, RPS10-NUDT3, LGALS9, LY6E, AHNAK, SMS, GC, ID3, CD70, SLC1A5, GPR171, PSME2, TMOD1, PLA2G1B, CFLAR, CD46, TLR8, DUSP22, KLK1, G6PC2, MAEA, PVR, DNMT3B, ZFP36, CNN3, OSM, MAP4K3, KLRG1, ENG, STAT4, DEFA1, IL20, UBA52, CNP, TMEM107, ICAM4, USP17L29, GBA1, RPL13, FNBP1, UGT1A4, GSTM2, TNFRSF12A, NUDT15, POLR1G, IER2, CASP1, CLMB, HSD17B6, RPL3, CTSB, GCG, NR4A1, N4BP3, MLKL, SMPD1, ATF7IP2, ELOF1, PLAC8, CYP21A2, PRKCA, TCF7, ZNF688, RHOBTB3, BAG1, ZC3H10, IL9, STAT5B, UBE2L3, VWF, HESX1, CYP19A1, RIGI, ADIPOR1, PTK2B, KIF22, PYCARD, TRPM2, CD53, MBP, PLAUR, AHSP, PRKCQ, LGALS1, KCNA3, NFIL3, ETS2, PLAU, SLC11A1, ANO3, PLB1, ADD2, CD226, GBP2, PRDX4, GTF2IRD1, RASSF2, LCE3C, SERPINB3, C1QB, SLCO1C1, PARP9, LAT, KIT, THY1, NCF2, SRPX, CLEC4A, SLC19A1, OR12D3, KIAA0319L, BCL2L11, RIPK1, PABPC1, USP17L25, NAT1, MNDA, GPR183, CD33, TREX1, SPP1, IL2RB, MTUS1, CA1, B3GNT2, IFNA2, IFNGR2, KLF6, FCRL5, CELA1, TBK1, ST8SIA4, E2F2, PDP2, KLRC2, TMC8, TMED10, EZH2, IL2RA, AFF3, MPO, ERAL1, UPK3B, MAGEB2, CREBL2, PC, PHF11, PRDM1, HNRNPC, PPIA, NFKBIL1, TRIM5, RPS15A, CCRL2, CXADR, APH1B, SLCO1A2, SCARB1, HSPA1A, EGFL7, ZNF197, EIF3C, LGALS8, API5, COMMD1, SPATA2, CLEC1B, ITGAX, RSU1, IGF1R, TNFRSF6B, TNFRSF18, MZB1, P2RX4, PSMD7, CD274, CCL14, IFITM2, STUB1, NELL2, CREB1, RPS5, RYR3, MAPK1, MANF, PTGER2, GATA3, ARL5A, LRG1, USP17L24, ATF6B, EHF, BSG, SOD2, TNFRSF13C, RPS3, FCGR2A, SOCS3, KIF5A, DDX46, CCND3, PELI1, RAG1, ITGB7, SIRPA, RPL5, AKT1, SMAD3, LACTB2, CETP, TRIM38, ABHD8, TNFSF13B, SPN, CALCR, ATG16L2, TIRAP, HMGN2, ERG, BANK1, CALM2, COL11A2, PGAP1, DDX39A, HNRNPUL1, IFI44, CFHR1, RFC1, SIGLEC1, CCR9, SLA, GPANK1, CTBP2, RPS11, CBL, ELK3, PDLIM7, DDX6, XRCC3, EEF1B2, C1RL, TCL1A, ZNF611, CHCHD3, ASAP1, CTSL, CLIC2, IGFALS, NT5C3A, ARSA, IFI35, SFTPD, SERPINA1, RPL23A, SRGAP2, HSPA2, EEF1A2, PECAM1, SRSF1, ATF6, CMPK2, PSMD4, APAF1, H2BC21, CAMK1D, MBTPS1, ZCCHC2, EBF2, TNFRSF8, RPL24, ATP8B1, DNMT1, RNPC3, PRRT2, FHIT, LCN2, KIR2DL1, TCF19, MAVS, ROCK2, FUT2, SNCA, EREG, EIF4G1, LCT, HSPD1, MT1X, TNFRSF17, RIPK4, RMDN2, CAST, PCSK9, SNRPD1, RPL7A, SNRPA, TIMP2, P2RX5, CNTN6, NAGK, HSPA1L, RPL39, TRAF1, POLG2, PTPN22, JUN, ANXA6, CX3CR1, PDAP1, EGR3, SNRPC, C5AR1, COMMD6, AHSA1, GPX4, WNK1, FOSL2, ATP6V1D, NOTCH4, IKBKE, NCAM1, ENHO, RPS17, FOXP3, IL22RA2, ACKR3, LTF, ANXA5, ANXA2, LMNA, FCAR, NTRK1, MSC, USP17L27, DXO, G3BP1, TMED7, CTAGE1, GCHFR, MAP1LC3B, MAPK3, IKZF1, RASGRP1, DUSP4, TESC, RPL18A, RPS15, UXT, KLRB1, MRPS30, FAABTP, TOMM7, OR1D2, TP53, PRKAR1A, SPATS2L, PLCG2, TICAM2, MYO9B, MSH5, FCHSD2, CPED1, VPS51, ACP1, UGT1A5, RPL13A, TRIM39-RPP21, MAP2K1, DOK3, CREBBP, TLR2, S100P, APOA4, AFF1, XPR1, MARK3, BTG2, SDC1, AXL, BTN2A1, HFM1, LY96, CCL19, PIK3R1, IGFBP3, PTN, TTC34, MASP2, CHD1, DERL3, FN1, SIGLEC14, TNFRSF1A, ANP32B, ACP5, CTSG, NCF4, COMT, TUBA1A, CD1D, CFB, IFNAR2, STAT3, CD96, INPP5D, RIOK3, P4HB, SSB, LSM2, PLA2G6, EIF4E, IFNA7, FCER1A, PRTN3, EIF1, HLA-G, TIMMDC1, ATG7, STAT5A, HIF1A, CSF3, ABHD6, LCP1, ARHGEF28, RPL27A, RBM38, LYST, NLRP1, JUNB, SLC12A1, WDR11, MEFV, AK5, RPL10A, SPDEF, DEFB4A, CYP2D6, CSK, ITGA4, KLRK1, DCTN6, TBC1D4, TNFAIP6, RELA, IFNA17, SIT1, CLEC4C, RPLP1, PDCD2, RBMX, RPL6, IL18, SBK1, IL18R1, SELP, TIMELESS, P2RX1, FCGR2B, SCARF1, CD28, MEF2D, ADAMTS13, NPM1, EIF3F, STMN1, SCUBE1, DMBT1, CIMAP1B, TBX21, PHLDB1, CA11, SEC14L2, EEF1A1, CRP, CASP6, CLEC16A, NMI, STX7, NPDC1, BTNL2, KLK4, SNRNP70, HRAS, SAMD4A, EMB, CD22, IL10RB, FBXO6, GABBR1, EIF4EBP1, UBE2D2, CXCR5, KDM6B, IDO1, ZNF76, CD52, TRAF2, NPY, SLC31A2, RAVER2, OXA1L, ERN1, TNFRSF10B, TAS2R16, CD247, HDAC9, LMNB2, XAF1, PRKCH, ANXA3, EOMES, CASR, DPP4, GLUL, CXCL9, ITGAL, TYMS, SERPINB2, AP5B1, GIMAP5, DGAT1, PTTG1, CASP3, GIMAP2, GALC, PLA2G2A, FADD, HEMGN, MEF2A, RLN2, PDCD4, DOCK1, PGBD1, SOCS2, PTGDR2, SUPT4H1, KLRD1, TXNIP, PBX2, PSMB9, FCRL3, DKK1, HINT1, CHRM3, ANXA1, CCR7, ATN1, BIRC5, PML, CCNB1IP1, JAK1, ZFP90, CTHRC1, CFI, MICA, CD84, EGFR, RPS9, ACTB, SNURF, ITPA, EMP1, RBM45, NMNAT2, PADI4, IFITM3, MZF1, EIF2B5, TNFRSF9, BMPR2, GPI, GUK1, ERGIC3, WHR1, F5, ZDHHC1, VCAM1, RMDN1, TMEM39A, PLSCR1, KRT10, BCL6, KAT2B, C3, CDCA5, BTF3, CCL3, C8G, CD8B, PRL, CCL4, PLA2R1, PPM1K, YWHAZ, BATF, RPL14, PLAT, PAFAH2, SLC5A11, BAG6, ADAMDEC1, IRF1, CX3CL1, HLA-DPA1, TNF, RPS27L, DUOX1, TBPL1, F12, MMP11, RPS2, MUC21, SHOC2, CFHR3, CREM, TUSC2, CIDEC, IL23R, RUNX1T1, IRF8, CCL21, KIR3DL1, GADD45A, CALR, IL33, HSD11B1, APOL1, KRAS, SMG7, NFKBIB, RPL29, KIR2DL4, KALRN, RPL34, SYNGR1, S100A12, CR1, MBD2, C4A, SNX13, TBC1D9, CCL2, ISG20, EARS2, P2RX6, PNP, TLR3, BCKDHB, SELENBP1, TMBIM6, HCLS1, SYT1, ZAP70, IRF2, TNFRSF4, GMPR, TRAF6, RASGRP3, PSMB6, FTH1, NBN, CD276, DYSF, GSN, PRKAR2B, ADARB1, MKRN1, HK3, F2, C1QA, AR, WIPF1, CYP2B6, NLRP3, CXCL10, FBXW4, NOTCH1, CELF2, IL4R, TIPARP, DGKQ, SRI, TNFSF4, RNF19A, NCALD, RAB3D, RPL41, IL17C, RPL35, CISH, IER5L, CDKN2C, EPHB2, CHMP7, HELLS, TNFRSF14, MT1A, IL18RAP, PIK3CB, SPRY1, SLC6A8, OR2B2, SLC2A1, CLECL1, ICAM5, NOS1, KCNH8, RPAIN, TPT1, GTF2I, CD63, BLTP3A, CD38, PRKAB1, PDGFRA, IL6, RPS14, VLDLR, ARHGEF2, SP110, ANKRD44, CCL17, SP140, CUL1, EIF2AK4, PCNA, PRKCD, KDR, ZNF669, IL27, IGBP1, EBNA1BP2, SMYD3, EHMT2, SAMD9L, RPL31, MDK, LY6G6C, OAS1, STK17A, ARHGDIB, TYROBP, ZNFX1, ICAM3, BTG3, UNC93B1, TCN2, HBG2, CD6, DHFR, ATG5, SERPINB1, IL15, MED14, MIEN1, TRIM68, SETD2, FGD4, DCAF12, ENO1, SRP54, PRR12, IL17RA, AHI1, DDX39B, KLK3, EIF3H, DDIT4, PPIF, PSORS1C1, IFI27, SLC25A37, RFLNB, IL1B, CD34, IFI44L, DLAT, MILR1, BGLAP, CLIC3, PIM2, DNMT3A, DLL1, UGT1A1, RPL37, DUT, FSCN1, FLI1, AHNAK2, DEFA3, JAK2, HLA-DMB, TLR5, C8B, CTLA4, IRF5, TAP2, ACR, FGR, PAK3, CYB561, DAG1, DUSP23, IER3, BCL3, PDE4C, INSRR, BPI, PRKAA1, NEK7, MTA2, CFH, DEFB4B, INS-IGF2, IL37, LRRC18, GSK3B, INPP4B, SLC39A8, UGT1A9, ZNF548, IL12A, EPHA3, VPREB1, KLRC3, SLC22A4, DNASE2, PDIA6, PIK3C2A, PDE3B, ANKRD55, ERBB2, CCL5, S100A11, MRPS31, CFTR, CLEC4E, SSRP1, CYCS, TIMD4, RPL36A-HNRNPH2, ATXN2, IFNAR1, RPS3A, TRAF3IP2, CLEC2D, SMN1, CMC4, SLFN5, ALG1, USP17L26, BCHE, F3, MRC1, GPR84, SIGIRR, PIK3CD, CIITA, ICOSLG, NCR2, NELFE, TNFRSF25, IFIT1, ATF7IP, HDAC1, RNF213, CCDC22, STAT6, CLEC7A, EEF1D, FH, CRISP2, AGTR1, PTPRC, FPR1, ATP6V1G2, OCA2, NR1D2, HSPB1, PICALM, SCD5, L1CAM, FCN3, TMEM156, SLC4A1, ZPBP2, VIM, UGT1A3, SLC15A4, TLR7, RASSF5, PARP12, SULF2, DOCK11, ZEB2, CD19, MAPK14, YWHAQ, RPS12, CALM3, ANPEP, PPP2CA, AIM2, IFNA4, ROBO3, TERF2IP, IL6R, SNRPN, PRPF31, RPL22, PTGS2, LILRB1, VKORC1, ATP6V0D1, SCYL1, PRR11, CFHR4, TCP11, TRIM21, GZF1, S100A10, SPINK1, RPS16, PIGF, CRK, MT1G, DTX1, TIMP3, ABHD17A, IL17A, PLG, SERPING1, HERC5, CSF2, PAPPA, ACTN1, TGFB1, MTRR, HIP1, TNFSF10, IL25, HTR1A, UGT1A10, MGAT5, PATL2, P2RX2, FABP5, RPL19, HSPB3, AP5Z1, CXXC5, PPARD, ITGA2, GSTP1, MX2, TGFB2, NLRP2, IGFBP7, C6, MTHFR, UGT1A7, TSC22D3, ELF1, LILRB4, TSGA10, TNFSF12, TRIM27, PLD2, FOS, DDO, ADRB3, CAT, SCGB1A1, PIM1, CRYGC, SH2B2, LAP3, PDE7A, DYRK2, PDGFD, RPS19, CENPU, MPP1, NFKB1, ARID5B, LRRK2, USP17L28, FEN1, SRCIN1, RNF39, MOG, CST3, NEU1, C1QC, CACNA2D4, TRIM22, PLCL1, ACHE, AGT, RPS10, FOXP1, SPG7, IRAK2, PRF1, RIPK2, CD83, SDR42E2, SYK, RPS7, ABCE1, SOAT1, TIPE2, FCGR1A, CORO1A, ARHGAP24, PRSS55, KDM4B, ERCC2, NSA2, PTGDS, RGCC, TXNDC5, GIMAP7, TNFAIP3, PAPOLG, GADD45B, PXK, PSEN1, DEFA4, IL1R1, FLRT2, DNTT, PPP1R15A, RABEPK, TIMP1, CAPG, LDHA, IRGM, UCP2, PTGS1, SIRT1, UBE2L6, CD5, FBXO31, HLA-DMA, SMUG1, ACTG1, HSPA4, CYP1B1, RAB36, LYPD2, REL, RAD52, IFNA1, PRKDC, ARL8B, VEGFA, HELZ2, CASP8, RPS24, SDS, CR2, SEL1L3, CARD9, CD58, HSH2D, PASK, THBD, PUSL1, CXCR1, ADCY7, MMP3, SCO2, IFNA8, SRP19, IL1A, AUTS2, PPBP, IL24, EFNA5, SIPA1L2, OXNAD1, TMED7-TICAM2, CCR6, RIPK3, SHBG, NR1I3, SATB1, HERC6, MBNL1, SLC7A7, COL18A1, APLP2, CD74, NBEAL2, RTKN2, TYK2, GRAP2, IGF1, GGT1, TTF1, CD36, TNFSF12-TNFSF13, GSTM1, IFNA16, ANKRD22, FCRL6, GCK, MARCKS, GDE1, HGF, CD69, KLHDC7B, MYD88, AIMP2, RPL38, DKK3, TOP1, DST, HSPA1B, UQCRB, AGRN, ZC3H12A, RPS27A, EIF3K, RNF128, AICDA, PITPNC1, KRT2, FOXO4, CASP9, RNF114, ZNF419, CD300E, IFIT3, HES1, UNC119B, IGFBP6, RENBP, FCN2, LAIR1, VTCN1, USP17L30, SLC52A1, SOCS1, BHLHE40, PROC, CCNI, NCF1, POU5F1, P2RX3, IL1R2, ELAVL1, IFIH1, SET, TAOK3, PIN1, IRF6, SLC4A4, DPH5, LAPTM5, CD244, GFI1, ARMC3, ORMDL3, NT5C1A, ATXN2L, RPS23, AHR, POU2AF1, ITGAE, DNASE1L3, ANKS1A, CTSE, TNFSF14, PTPN4, IL15RA, IL34, EPHX1, P2RY12, EIF2AK3, MICB, SLC52A2, HLA-DOB, TNFRSF13B, RPL17-C18orf32, PTK2, KLHL14, HAVCR2, WAS, TPP2, FOXC1, IL19, HLA-DRB1, PHRF1, ATG16L1, IGFBP5, CD300A, LAIR2, FANCB, RAC1, CRH, SERPINC1, CDC42EP3, TSHZ2, IRF3, EIF4EBP2, ARL4C, NOD2, ADAM10, LTA, KRT20, ZBP1, HIVEP3, GPR35, FOSB, SNRPD2, TRIM31, S100A9, RASA1, TMEM123, CD180, USP18, IFI6, TRIM25, TP63, GABPA, IKZF2, PIK3R3, ICOS, NEDD9, EPSTI1, RAF1, IFI16, LEPR, CDK2AP2, PGM1, CAMKMT, FOXO3, IL22, PRODH, SRSF5, HLA-DQA1, KLRC1, RPL21, TIMM13, KMT2A, PLEKHB1, TRAFD1, USP17L2, DSTYK, CCL28, MX1, ALKBH7, MTOR, CYP2C9, FAM167A, TREX2, PRDX5, OR2AG1, LONP1, SLC22A2, PON3, LYAR, NCOA7, TPMT, MASP1, VWA7, MERTK, TP53BP1, NR4A2, TNFSF15, TNFRSF10C, REG1A, PRPS2, GTPBP1, MTMR3, LBR, IRAK4, HP, PBX1, XKR6, HSP90AB1, SEMA7A, NOTCH2, CTNNB1, MIDEAS, KIDINS220, RASGRF1, DDX19A, MUL1, SOS1, PRKG1, DUSP1, SPON2, APOM, LBH, LAMP2, FKBP5, RPS13, RUNX2, GAPDH, FBXO7, CEPT1, IRF9, CXCL13, ABCA2, DHX40, POLB, EXPH5, IFNA13, CXCR2, STRADB, MBD4, SLAMF6, APOA1, GIT1, EXOSC3, GLT1D1, CALM1, PRRC2A, SKAP1, MUC16, MMP1, SCO1, FYN, SYNPO, PUF60, ENAH, POU4F2, MTNR1A, PHGDH, RCAN3, CDC34, APOBEC3A, GRN, C4B, VPREB3, RPS6, E2F1, CFAP263, CCT6A, SETD1A, MS4A6A, GIMAP4, CLDN10, BID, POTEF, SEMA3A, TNS1, DDX41, MUC1, HLA-DOA, EVPL, BMS1, SAMD9, CEACAM8, RNF5, NFAM1, MMP12, TXNRD1, RPL15, RMDN3, C2, RPL10, LTK, LAMTOR2, FURIN, CDKN2A, LDHB, XCL1, SOD1, NACA, RPL8, NR3C1, TMEM187, BCL2, PARP14, B2M, MOK, C5, CTRC, NAT2, CD79B, TSPAN33, SEMA5A, SGK1, PRC1, SH3BP2, TNFSF11, PSMA5, UBXN2A, ITPR3, HBD, GCH1, PGF, MMP8, UGT1A8, MAP3K5, CSNK2B, MT1H, ZNF423, TAP1, TNFSF13, EEF1G, BRD4, CXCR3, CHMP5, CASP10, VRK2, TNPO3, USO1, PTPRU, KRT8, IRF4, C1S, CEBPZ, EFNA2, JCHAIN, ICA1, ACACA, IL10RA, CD24, SP1, VMO1, CCL20, NDP, UCHL1, IL10, OAS2, LGALS3, KLF13, PLEK, TNFRSF1B, PTPN2, SKP2, FAM13A, ITM2A, GNLY, SEC61G, FSTL1, CRB1, MTX1, CARD16, CHST12, IFIT2, RNF185, CTSS, ZKSCAN4, ARHGEF5, YWHAB, HMOX1, PPP1R18, MTR, EVI5, CTRL, WNT16, DEFA1B, PSMD12, PADI2, IFNG, PROS1, COBLL1, CD40, CXCL16, APOL6, ISG15, IGFBP1, RABGAP1L, ITGB1, HILPDA, MCL1, TREM1, CDK6, IL32, MDM2, EEF2, NCKIPSD, DDX60L, ZSCAN31, EP300, SMN2, NFKBIA, TREML4, ITGB2, PON1, RAPGEF5, SDC2, P2RX7, IL16, PLXDC1, CD14, PSTPIP1, GPR19, LYN, DEFB1, ATG12, PIK3CG, MS4A4A, CMKLR1, BCL2L1, RIMS2, RPL12, PROM1, KLF5, AGER, PLEKHF2, TGIF1, PRKAR2A, IFNA14, SCLT1, LANCL1, RPLP0, EIF4B, LIG4, CAMP, HDAC6, ETS1, SLC6A4, USP7, P2RY1, DRAM1, IL5, LY9, CREB3L1, GZMB, SUV39H1, BIN1, PTGER4, RPL36A, ABCC6, SQSTM1, SNRPB, LEP, STARD3NL, MARK2, EIF3L, TSLIG3B, ACTN4, PROCR, TRAPPC11, ABL1, MNAT1, AGFG1, CD48, TCEAL4, PAPOLA, CHUK, ATXN1, IFITM1, LIN7A, HLX, TNFSF9, SKIC2, CDK1, LPA, PIK3CA, VNN2, MAML2, IL21R, FBXW7, PJA1, IFNL3, XRCC5, CHRNB3, SH3BGRL3, PTPN11, CHAF1B, RGS1, IL21, SMAD7, PLD4, CD72, P2RY2, FAS, HCAR3, MYOF, GPSM3, BARX2, CEBPB, AHCY, FLT3, LILRA2, CYBA, CNTNAP2, VTN, ARR3, SP100, PAH, DOCK8, ZNF331, LILRB2, POLR1H, RECK, TGM2, CLU, LAMA1, MGAT4A, NHS, FAM3C, SIRPG, ICAM1, S100A1, CHMP1B, SLC8A1, CDH10, AOC3, S100A8, IL4, ABCD1, TSPO, COX8A, ADIPOQ, RPL37A, PBXIP1, CD40LG, BTLA, PPARG, PLXNA2, ADA2, RPL17, SAMD3, CTSK, ELF4, EDN1, AIRE, RUNX1, MS4A1, RPSA, PDHX, TRIB1, MSN, BST2, APOBEC3G, MATK, CD160, TBX6, CBLB, F11R, TRIM13, TLR4, GGCT, IRF7, ALCAM, CDK5R1, DHX16, STXBP2, AMPD2, JUND, EBF1, NR4A3, HLA-DRA, ESR1, ABCB1, SUMO4, ZNF160, PTEN, RNASEH2A, RPLP2, ITGAM, DNER, TRIM69, HNRNPDL, KIR2DL3, FLT3LG, MFAP1, KLRF1, ACE, KLF4, MIF, HAMP, GRIN2A, SLC12A9, CD27, SPI1, DRD5, C1QTNF6, MYO1A, TYMP, LCK, HSPA5, TRIM45, PQBP1, NIN, IL2, PRLR, USF1, YY1, ALOX5AP, CLTA, SAMHD1, NT5E, CD2, SMC1A, JADE1, CD3E, IFNA10, FGF2, SERPINE1, SLC7A9, AGTR2, SHISA5, APOL2, MT1F, ARL4A, NR1H3, CCR1, CD1C, IKZF4, ZNF32, HAVCR1, COTL1, LDLR, STAT1, RNASE2, RPL7, LST1, SGSM3, LRP1B, NUP98, CDKN1C, AGMAT, RSPH6A, DDX60, IFNL1, CMTR1, IGFBP2, SIK1, ESR2, RPS4X, TDRD7, CNOT7, PSME3, DNAJB1, FLNB, RPL35A, SPHK2, GORASP1, CIC, JAZF1, PSIP1, LAG3, ABCC2, VIP, CSF3R, PCSK1, MED1, SUOX, C12orf57, CCR2, NPPA, MT1E, TNFRSF11B, NADSYN1, CD4, DEDD, CTSC, PEPD, CDKN1B, CDKN1A, ZMIZ1, HNRNPD, BIRC2, FCGR3A, LUM, REG3A, ADAM17, CD44, RBM23, PPP1R15B, NF1, MECP2, SPPL3, NR1I2, RC3H1, RELB, GAS6, PRKCB, TBC1D19, TPI1, RET, SKAP2, TAGLN, RAB4A, MAP4K1, MMP7, IGFBP4, ASS1, TRIM63, ABCA1, CAMK4, PKIA, PGK1, AQP9, SELL, SNRPD3, SLC25A39, SLC6A2, NBEAL1, OAZ1, ULBP2, RPS29, FLII, G0S2, RSAD2, IL33R, IKZF3, MMP9, TASL, LGALS2, SIGLEC12, AMELX, HLA-A, ACSL4, FEZ1, CYP2C19, RPS20, ITGB3, SS18L1, IFNA21, HMGN1, APRT, CLDN11, COG6, RETN, GABRP, EZR, GSTO1, RPL4, SLC25A3, GEM, VHL, SCAMP5, GAL, PTPN6, CD8A, OR14J1, FASLG, SELE, FOXO1, MAN2A1, GABARAPL1, PTGDR, RAC2, OGG1, ERAP2, ALB, OR5V1, RPL9, TAGLN2, EPHB1, SWT1, EIF2AK2, F2RL1, FBL, CENPV, SGMS1, HBG1, RPS18, EIF2D, IFNK, IL38, NXF1, MRPL27, TAS2R9, HSP90AA1, BAX, UBASH3B, RPL36, RAB2B, JTB, SLC44A4, BTK, LPP, CNOT8, HPRT1, UGT1A6, F8, SIGLEC5, GPER1, RPS27, IL12RB1, GNAO1, TUBA1C, TIGIT, UMOD, NAA25, BACH2, GBP1, HLA-DQB1, SUB1, HSP90B1, XRCC6, ACSL5, HLA-DRB5

Column: 12915_2026_2681_MOESM2_ESM.xlsx-Data_S13-Data_S13_Gene_sets_related_to_SLE_prior_knowledge
Genes (301): CTLA4, BLTP3A, AHNAK2, FAM171A1, GTF2IRD1, NTNG2, NCOA2, GAS1, TSLIG3B, TNIP2, ARHGAP4, NCF2, LPP, ERBB2, PUSL1, TSEN2, MSH5, MED1, SIPA1, TMEM132C, IL2RA, APIP, LYST, HIP1, DARS1, NR0B1, BLK, DAB2, EVI5, IFNA17, ABHD8, TMEM86B, RPEL1, RCBTB1, TCP11, ZNF697, SEZ6L2, GPR19, RAB23, VANGL2, FASLG, SRRM4, SMG7, DRAM1, KLF2, HLA-DRB1, STEAP1B, FBN2, PRPS2, CREBL2, IL18RAP, ENTHD1, IL7R, PHRF1, PTPN22, CEPT1, ITGAX, RASGRP3, STAT4, GDF15, CERCAM, HECTD4, RALGPS2, TEX51, TAOK3, IL12RB2, CSNK2B, MTF1, SYT1, SLC6A16, SLC29A3, TRIM31, CD86, IRAK1, DOT1L, MICA, IL2, TNPO3, RPS20, SLC25A19, TM9SF2, LAMC2, PSMB9, HLA-DRA, ACOX2, SLC44A4, CTNNA3, GLTPD2, TMEM187, MYO5C, SCN10A, IQCN, KIT, ZNF804B, SKAP2, CD40, CDHR5, RAPH1, UBAC2, TCF7, ITGAM, SRCAP, CABP1, FCRL5, RGL1, CDK12, PGPEP1, RBM17, CCL22, RASSF2, PTPRC, GRB2, SMYD3, ARHGAP15, OVOL1, HLA-DOA, JAK2, TASL, IKZF1, IL6, GPR78, HSPA1A, CNTN6, ATG5, ICA1, TRAPPC11, HLA-DQA1, DPF3, PSMB6, MECP2, PDHB, SLC1A7, PLAU, FAM20B, TP63, C10orf67, SNRPC, MTG1, BACH2, SRGAP2, STAT3, BACE2, DDX6, SLAMF6, MUC21, HLA-DQB3, CLEC16A, NOTCH4, ST8SIA4, TNFAIP3, ETV7, HLA-DPA1, CFB, CDH2, TAP1, CYCS, ARID5B, GALC, PRSS54, RERE, C1QTNF12, IL19, RSPH3, COL25A1, IKZF3, CDKN1B, RAD51B, RTKN2, NMNAT2, ILF3, NEGR1, HLA-DQB2, C2, ICOS, GABRR2, GRAP2, TENT4A, ZNF804A, IL21, IL10, GHR, ZNF76, NOTCH2, GFI1, YDJC, SPRED2, PRDM1, TRAF3, SLC12A1, RSBN1, PPARD, SLC22A11, TNFSF4, ADAM15, MFHAS1, SLC15A4, NADSYN1, PAPOLG, ATXN1, PSORS1C1, CD80, PLAT, CAMK2G, ATXN2, KDM4B, ARID3A, PHTF1, LAMC1, TNIP1, PLCL1, CIITA, ETS1, CARMIL1, AP5B1, CSK, IFIH1, PRAG1, IL6R, KLF12, ITGA8, EIF4H, TYK2, CDH23, CXCR5, SBNO2, SLC22A12, IRF7, TRAFD1, DDO, ZFP90, APOBEC4, FCGR2A, CFAP263, MGAT5, AFF1, NR4A3, SPMIP7, LIMK1, CLNK, PRR14, ANKS1A, SFTA2, SPPL3, OR4A15, HLA-DQB1, IRF5, C1QTNF6, EDEM3, BANK1, IKZF2, AHI1, DGKQ, CDK18, CD58, ELF1, MIEN1, TMC2, CFH, PRIM2, HSPA1B, NAALADL2, ANKRD27, LEF1, PCNX3, SCAMP5, UBE2L3, PLD2, ARMC3, FCHSD2, CENPU, SCUBE3, LRRC18, CCDC116, MSRA, KDM4C, LBH, RABGAP1L, SHROOM3, JAZF1, PPARG, C9, TMEM39A, ELP3, SORCS2, IKBKE, DSE, R3HCC1, SSBP4, FAP, PDHX, LCP1, TNXB, XKR6, WDFY4, JUND, SBK1, LRRC25, KSR1, TIMMDC1, ARHGAP27, PXK

Column: 12915_2026_2681_MOESM2_ESM.xlsx-Data_S13-Unnamed_1
Genes (39): IL16, IL4, IL21, IL2, IL13, CSF3, IL5, IL1A, SPP1, IL22, TNFSF9, IL10, IFNB1, IFNL3, CCL3, CXCL8, IL12B, IL1RN, IFNA2, TNFSF13B, IL7, CSF1, RETN, IL1B, CCL2, IL15, CD70, TNFSF4, TNF, CD40LG, CSF2, IL6, PF4, IL17A, IL17F, TGFB1, IFNG, FGF2, IL18

Column: 12915_2026_2681_MOESM2_ESM.xlsx-Data_S13-Unnamed_2
Genes (25): TNFSF13B, S1PR2, IL6, VCAM1, CD274, CXCL12, EFNB1, CR1, CCL21, CXCL13, CD4, CCL19, TLR9, CD86, CR2, MBTPS1, IL21, CXCR5, CD80, CXCR4, IL15, CD28, TLR4, SH2D1A, ITGAM
